Gene lists read by software from the paper's tables and supplementary files (Rummagene). Names were converted to human gene symbols, whatever the organism studied; row order is not kept.

Genes (811): ADNP2 AEBP2 AFF1 AFF2 AFF3 AFF4 AHCTF1 AKNA ALX3 ALX4 ANHX AR ARID1A ARID1B ARID2 ARID3B ARID3C ARID4A ARID4B ARID5B ARX ASCL3 ATF1 ATF2 ATF3 ATF6 ATF6B ATOH8 BACH1 BACH2 BARHL1 BARX2 BATF BATF2 BAZ2A BBX BCL11A BCL11B BCL6 BCL6B BHLHA15 BHLHA9 BHLHE22 BHLHE40 BLZF1 BMAL1 BNC1 CAMTA2 CAPN15 CASZ1 CC2D1B CDC5L CDIP1 CEBPB CEBPG CEBPZ CENPA CENPT CIC CLASRP CLOCK CREB1 CREB3 CREB3L1 CREB3L2 CREB3L4 CREB5 CREBL2 CREBRF CREBZF CREM CSDC2 CSRNP1 CSRNP2 CSRNP3 CTCF CUX1 CUX2 DACH1 DACH2 DBX1 DDIT3 DMRT2 DMRT3 DMRTA2 DMRTB1 DMTF1 DNAJC1 DRGX E2F1 E2F2 E2F3 E2F5 E2F7 E2F8 EBF1 EBF2 EBF3 EBF4 EGR1 EGR2 EGR3 EGR4 ELF1 ELF2 ELF3 ELF4 ELF5 ELK1 ELK4 EMX1 EMX2 EN1 EPAS1 ERG ESR1 ESR2 ESRRB ESRRG ETS1 ETV1 ETV3 ETV3L ETV4 ETV5 ETV6 FIGLA FLI1 FOS FOSB FOSL1 FOSL2 FOXE1 FOXF1 FOXF2 FOXI2 FOXJ2 FOXJ3 FOXK2 FOXM1 FOXN2 FOXN3 FOXN4 FOXO1 FOXO3 FOXP2 FOXP3 FOXS1 FUBP1 GABPA GABPB1 GABPB2 GATA2 GATA3 GATA4 GATAD2A GATAD2B GBX1 GBX2 GCFC2 GCM2 GFI1 GLI1 GLI2 GLI3 GLIS1 GLIS2 GLMP GMEB1 GMEB2 GPBP1 GPBP1L1 GRHL1 GRHL2 GRHL3 GSC GTF2I GTF2IRD1 GTF3A GZF1 HAND2 HBP1 HDX HELT HES1 HES2 HES7 HESX1 HEY1 HEYL HHEX HIC2 HIF1A HINFP HIVEP1 HIVEP2 HIVEP3 HLX HMBOX1 HMG20A HMGB2 HMGXB3 HMGXB4 HNF4G HOMEZ HOXA1 HOXA10 HOXA11 HOXA13 HOXA2 HOXA4 HOXA6 HOXA7 HOXA9 HOXB2 HOXB3 HOXB5 HOXB6 HOXB9 HOXC10 HOXC11 HOXC12 HOXC13 HOXC4 HOXC6 HOXC8 HOXC9 HOXD1 HOXD10 HOXD11 HOXD13 HOXD3 HOXD9 HSF1 HSF2 HSF4 HSF5 ID1 ID3 IKZF1 IKZF2 IKZF3 IKZF5 INSM2 IRF1 IRF2 IRF4 IRF5 IRF6 IRF7 IRF8 IRX1 IRX2 IRX5 ISL1 ISL2 JARID2 JDP2 JUN KIAA1549 KLF1 KLF10 KLF11 KLF14 KLF15 KLF3 KLF4 KLF5 KLF6 KLF7 KLF8 KLF9 KMT2C KMT2D L3MBTL1 L3MBTL3 L3MBTL4 LBX1 LCORL LEF1 LHX2 LHX4 LHX6 LHX8 LHX9 LIN28B LITAF LMX1A LRRFIP2 LTF LYAR MAFF MAX MBD1 MBD2 MBD4 MECOM MEF2A MEF2C MEIS1 MEIS2 MEIS3 MEOX1 MEOX2 MIDEAS MIER1 MIER2 MIER3 MIS18BP1 MITF MIXL1 MKX MLLT10 MLX MLXIP MNT MSC MSGN1 MSX2 MTA1 MTA3 MTF1 MXD1 MXD3 MXD4 MXI1 MYB MYBL1 MYBL2 MYC MYCL MYEF2 MYF5 MYF6 MYNN MYOD1 MYOG MYRF MYRFL MYSM1 MYT1 MYT1L NCOA1 NCOR1 NEUROD2 NEUROG3 NFAT5 NFATC1 NFATC2 NFATC3 NFATC4 NFE2 NFE2L1 NFE2L2 NFE2L3 NFIA NFIB NFIL3 NFKB1 NFKB2 NFRKB NFX1 NFXL1 NFYA NFYB NFYC NHLH2 NKRF NKX2-6 NKX3-1 NKX3-2 NKX6-1 NME2 NOBOX NOTO NPAS2 NPAS4 NR0B1 NR0B2 NR1D1 NR1H2 NR1H3 NR1H4 NR1I2 NR1I3 NR2C1 NR2C2 NR2E1 NR2F2 NR3C1 NR3C2 NR4A1 NR4A2 NR4A3 NR5A2 NR6A1 NRF1 NRL OLIG1 ONECUT1 ONECUT2 OSR1 OSR2 OVOL1 PARP12 PATZ1 PAX1 PAX3 PAX5 PAX6 PAX7 PAX9 PAXBP1 PBRM1 PBX1 PBX3 PEG3 PGR PHB1 PHOX2A PHTF1 PIAS1 PIAS2 PIAS3 PITX2 PITX3 PKNOX2 PLAG1 PLAGL2 PLEK PMS1 POU1F1 POU2F1 POU2F2 POU2F3 POU3F1 POU3F4 POU4F1 POU5F1 POU6F1 POU6F2 PPARA PPARG PRDM1 PRDM10 PRDM16 PRDM4 PRDM5 PREB PROX1 PROX2 PRRX1 PRRX2 PURB PURG RAG1 RARA RARB RARG RBCK1 RBPJ RBPJL RCOR2 RCOR3 REL REPIN1 RERE REST RFX2 RFX3 RFX4 RFX5 RFX6 RFX7 RORA RORB RORC RUNX1 RUNX2 RUNX3 RXRB RXRG SALL1 SALL2 SATB1 SATB2 SETBP1 SETDB1 SHOX2 SIM1 SIM2 SIX1 SIX2 SMAD1 SMAD2 SMAD5 SMAD7 SMAD9 SMARCA1 SMARCA5 SMARCAL1 SMARCC2 SNAI1 SNAI2 SOX1 SOX10 SOX11 SOX13 SOX2 SOX3 SOX30 SOX4 SOX5 SOX6 SOX7 SOX9 SP1 SP2 SP3 SP4 SP6 SP7 SPDEF SREBF2 ST18 STAT1 STAT3 STAT4 STAT5B STAT6 TADA2A TAL1 TAX1BP1 TBX15 TBX18 TBX2 TBX20 TBX21 TBX22 TBX3 TBX4 TBX5 TCF12 TCF15 TCF19 TCF21 TCF25 TCF4 TCF7 TCF7L1 TCF7L2 TCFL5 TEAD1 TEAD2 TEAD3 TEF TERF2 TET2 TFAM TFAP2A TFAP2B TFAP2E TFAP4 TFB1M TFCP2 TFDP2 TFE3 TFEB TFEC TGIF1 TGIF2 THAP11 THAP12 THAP3 THAP4 THAP6 THAP7 THAP8 THAP9 THRA THRB THYN1 TLX1 TMF1 TOX TOX2 TOX3 TOX4 TP53 TP63 TRERF1 TRPS1 TSC22D1 TSC22D2 TSC22D3 TSC22D4 TSHZ1 TSHZ2 TSHZ3 TUB TULP1 TULP3 TULP4 TWIST2 UBP1 UBTF USF2 USF3 VAX2 VDR VSX2 WDHD1 WT1 YBX2 YBX3 YEATS4 ZBED1 ZBED2 ZBTB1 ZBTB10 ZBTB11 ZBTB14 ZBTB16 ZBTB17 ZBTB18 ZBTB2 ZBTB20 ZBTB21 ZBTB24 ZBTB3 ZBTB32 ZBTB33 ZBTB34 ZBTB35 ZBTB37 ZBTB38 ZBTB39 ZBTB4 ZBTB40 ZBTB41 ZBTB43 ZBTB44 ZBTB45 ZBTB47 ZBTB48 ZBTB49 ZBTB5 ZBTB7B ZBTB7C ZBTB8A ZEB1 ZFAT ZFHX2 ZFHX4 ZFP1 ZFP28 ZFP30 ZFP36L1 ZFP36L2 ZFP37 ZFP42 ZFP57 ZFP62 ZFP90 ZFP92 ZFPM2 ZHX1 ZHX2 ZHX3 ZIC2 ZIK1 ZKSCAN1 ZKSCAN2 ZKSCAN5 ZMAT3 ZMIZ1 ZMIZ2 ZNF10 ZNF133 ZNF134 ZNF142 ZNF143 ZNF148 ZNF157 ZNF174 ZNF18 ZNF180 ZNF189 ZNF2 ZNF202 ZNF214 ZNF217 ZNF219 ZNF22 ZNF235 ZNF236 ZNF239 ZNF248 ZNF26 ZNF260 ZNF263 ZNF275 ZNF276 ZNF277 ZNF280B ZNF282 ZNF287 ZNF292 ZNF296 ZNF3 ZNF311 ZNF318 ZNF32 ZNF322 ZNF326 ZNF329 ZNF331 ZNF333 ZNF335 ZNF341 ZNF35 ZNF358 ZNF362 ZNF366 ZNF367 ZNF384 ZNF385C ZNF395 ZNF397 ZNF398 ZNF407 ZNF408 ZNF41 ZNF410 ZNF414 ZNF423 ZNF425 ZNF436 ZNF445 ZNF449 ZNF454 ZNF467 ZNF48 ZNF500 ZNF502 ZNF503 ZNF507 ZNF510 ZNF512 ZNF512B ZNF513 ZNF516 ZNF518B ZNF521 ZNF526 ZNF536 ZNF541 ZNF543 ZNF565 ZNF567 ZNF570 ZNF575 ZNF576 ZNF582 ZNF583 ZNF584 ZNF605 ZNF608 ZNF609 ZNF618 ZNF622 ZNF623 ZNF629 ZNF639 ZNF641 ZNF646 ZNF652 ZNF660 ZNF667 ZNF668 ZNF672 ZNF687 ZNF688 ZNF691 ZNF692 ZNF697 ZNF699 ZNF7 ZNF704 ZNF710 ZNF711 ZNF74 ZNF740 ZNF746 ZNF750 ZNF76 ZNF768 ZNF770 ZNF777 ZNF800 ZNF81 ZNF827 ZNF831 ZNF862 ZNF879 ZNFX1 ZSCAN2 ZSCAN20 ZSCAN23 ZSCAN30 ZXDC
Column: 12864_2026_12587_MOESM4_ESM.xlsx-Sheet1-Unnamed_1

Paper: PMC12879377
